Source: Rummagene, which extracts columns of genes from supplementary tables. Genes are given as human symbols even where the study used another organism, and not in the table's order.

Genes (26): ACTB, CASP3, CASP6, CCL2, CLDN2, CLDN3, CLDN4, CXCL8, DEFB1, FABP1, IL10, IL18, MUC2, NFKB1, OCLN, RELA, RPL32, SLC5A1, SLC5A8, TFF2, TGFB1, TLR2, TLR3, TLR4, TNF, YWHAZ
Column: pone.0216070.s001.docx-0-Gene
Caption: Fluidigm’s EvaGreen DNA binding dye protocol. Gene symbols and primer sequences are listed in **S1 Table**  Primer sequences.(DOCX)  Click here for additional data file

Paper: PMC6485771
